Paper: PMC7531129
Source: Rummagene, which extracts columns of genes from supplementary tables. Genes are given as human symbols even where the study used another organism, and not in the table's order.

Column: 12881_2020_1117_MOESM1_ESM.docx-3-Gene
Caption: was naturally conceived when her mother was 36 years old. Nuchal translucency (NT) was **1**  Additional file 1: Supplementary Table 1. Birth parameter. Supplementary Table 2. Blood gas result. Supplementary Table 3. Liver function test. Supplementary Table 4. The variants in genes regulating insulin secretion of coding region and splicing region(±10)
Genes (7): ABCC8, GCK, GLUD1, HADH, HNF1A, KCNJ11, SLC16A1
